Paper: PMC11821496
Source: Rummagene, which extracts columns of genes from supplementary tables. Genes are given as human symbols even where the study used another organism, and not in the table's order.

Column: fnut-12-1530132.nxml-Table_1-Gene_name
Genes (5): CCL2 CCR2 CRH GAPDH POMC
